Source: Rummagene, which extracts columns of genes from supplementary tables. Genes are given as human symbols even where the study used another organism, and not in the table's order.

Genes (12): IFNB1, MX1, USP18, IFIH1, IRF7, ISG15, OASL, SOAT1, STING1, IRF3, MAVS, HPRT1
Column: sciadv.adk4851_sm.pdf-8-Gene

Genes (10): IFI16, STAT1, IFI27, IFI44L, IRF7, IFI44, IFNB1, STING1, DDX41, OASL
Column: sciadv.adk4851_sm.pdf-9-B-actin

Paper: PMC11616711
